Source: Rummagene, which extracts columns of genes from supplementary tables. Genes are given as human symbols even where the study used another organism, and not in the table's order.

Genes (7): ADGRD2 IL11RA NFAM1 OR2B11 OSBPL9 PLEKHS1 ZFPM1
Column: v1.xml-Table_2-Gene_Symbol

Paper: PMC5716867
